Paper: PMC11239785
Source: Rummagene, which extracts columns of genes from supplementary tables. Genes are given as human symbols even where the study used another organism, and not in the table's order.

Column: 281_2024_Article_1014.nxml-Table_1-Symbol; 281_2024_Article_1014.nxml-Table_1-Ensembl_gene_ID
Genes (15): LGALS13 LGALS1 LGALS9C LGALS9 CLC LGALS2 LGALS7 LGALS16 LGALS4 LGALS3 LGALS9B LGALS8 LGALS14 LGALS7B LGALS12
